Gene lists read by software from the paper's tables and supplementary files (Rummagene). Names were converted to human gene symbols, whatever the organism studied; row order is not kept.

Genes (13): TGFB1 RAB25 ZEB1 CLDN4 ZEB2 CLDN7 VIM MMP2 CDH2 ALK CDH1 TWIST1 FN1
Column: CAS-116-1034-s006.pdf-0-TWIST2

Genes (11): FOXF2 TGFB2 CCN2 NT5E RBMS3 ANKRD1 F3 IGFBP3 FJX1 CCN1 MYOF
Column: CAS-116-1034-s006.pdf-1-AXL

Genes (58): EPHA3 EPHB3 PDGFRB EPHA2 ALK MERTK EPHA4 EPHA7 ERBB4 ERBB3 LMTK2 DDR1 CSF1R ROS1 EPHB1 LMTK1 INSRR ROR2 LTK INSR PTK7 FGFR3 STYK1 PDGFRA EGFR EPHB4 FGFR4 LMTK3 AXL FGFR1 KIT EPHA1 MUSK ERBB2 TIE1 NTRK2 MET EPHA6 EPHB2 RET NTRK3 TEK EPHA8 EPHA10 NTRK1 FLT1 EPHA5 TYRO3 FLT4 ROR1 IGF1R FGFR2 EPHB6 FLT3 DDR2 MST1R KDR RYK
Column: CAS-116-1034-s001.xlsx-58_RTKs-Gene_name

Paper: PMC11967273
